Gene lists read by software from the paper's tables and supplementary files (Rummagene). Names were converted to human gene symbols, whatever the organism studied; row order is not kept.

Genes (15): AKT1, AR, CD4, CD68, EGFR, ERBB2, HTATIP2, KRT14, KRT19, KRT5, KRT7, KRT8, PCNA, PTPRC, VIM
Column: cancers-15-00827.nxml--Protein
Caption: CD45 labeled with Alexa Fluor (CD45-AF647, Cell Signaling Technology, Danvers, MA, USA) primary antibodies (**Table 1**)  Antibody-specific informationAKTpAKT𝛼SMAARCC3CD4CD45 %†CD68CK5CK7CK8CK14CK19CoxIVE-CadEGFRpEGFRERHER2Ki-67MEK 1+2 †pMEK 1PCNAPD1PI3KPRVIM

Paper: PMC9913741
